Paper: PMC7131856
Source: Rummagene, which extracts columns of genes from supplementary tables. Genes are given as human symbols even where the study used another organism, and not in the table's order.

Column: CAM4-9-2299-s001.xlsx-Table_S1-Table_S1_Gene_names_and_pathway_of_RNA_IO_panel
Caption: data, and the gene expression profile of analyzed samples were described in supplemental Table **S1**  Click here for additional data file
Genes (392): ABCF1, ADGRE5, ADORA2A, AIF1, AKT1, ALOX15B, ARG1, AXL, B3GAT1, BAGE, BATF, BCL2, BCL2L11, BCL6, BRCA1, BRCA2, BST2, BTLA, BUB1, C1QA, C1QB, CA4, CBLB, CCL17, CCL18, CCL2, CCL20, CCL21, CCL22, CCL3, CCL4, CCL5, CCNB2, CCR1, CCR2, CCR4, CCR5, CCR6, CCR7, CD14, CD160, CD163, CD19, CD1C, CD1D, CD2, CD209, CD22, CD226, CD244, CD247, CD27, CD274, CD276, CD28, CD33, CD37, CD38, CD3D, CD3E, CD3G, CD4, CD40, CD40LG, CD44, CD47, CD48, CD52, CD53, CD6, CD63, CD68, CD69, CD70, CD74, CD79A, CD79B, CD80, CD83, CD86, CD8A, CD8B, CDK1, CDKN2A, CDKN3, CEACAM1, CEACAM8, CIITA, CIMAP2, CLEC4C, CMKLR1, CORO1A, CRTAM, CSF1R, CSF2RB, CTAG1B, CTAG2, CTLA4, CTSS, CX3CL1, CX3CR1, CXCL1, CXCL10, CXCL11, CXCL13, CXCL8, CXCL9, CXCR2, CXCR3, CXCR4, CXCR5, CXCR6, CYBB, DGAT2, DMBT1, EBI3, EFNA4, EGFR, EGR2, EGR3, EIF2AK2, ENTPD1, EOMES, FAS, FASLG, FCER1G, FCGR1A, FCGR2B, FCGR3A, FCGR3B, FCRLA, FOXM1, FOXO1, FOXP3, FUT4, FYB1, G6PD, GADD45GIP1, GAGE10, GAGE12J, GAGE13, GATA3, GBP1, GNLY, GPR18, GRAP2, GUSB, GZMA, GZMB, GZMH, GZMK, HAVCR2, HERC6, HGF, HIF1A, HLA-A, HLA-B, HLA-C, HLA-DMA, HLA-DMB, HLA-DOA, HLA-DOB, HLA-DPA1, HLA-DPB1, HLA-DQA1, HLA-DQA2, HLA-DQB2, HLA-DRA, HLA-DRB1, HLA-E, HLA-F, HLA-G, HMBS, ICAM1, ICOS, ICOSLG, ID2, ID3, IDO1, IDO2, IFI27, IFI35, IFI44L, IFI6, IFIH1, IFIT1, IFIT2, IFIT3, IFITM1, IFITM2, IFNA17, IFNB1, IFNG, IGF1R, IGSF6, IKZF1, IKZF2, IKZF3, IKZF4, IL10, IL10RA, IL12A, IL12B, IL13, IL15, IL17A, IL17F, IL18, IL1A, IL1B, IL2, IL21, IL22, IL23A, IL2RA, IL2RB, IL2RG, IL3RA, IL4, IL6, IL7, IL7R, IRF1, IRF4, IRF9, IRS1, ISG15, ISG20, ITGA1, ITGAE, ITGAL, ITGAM, ITGAX, ITGB1, ITGB2, ITGB7, ITK, JAML, JCHAIN, KIR2DL1, KIR2DL2, KIR2DL3, KLF2, KLRB1, KLRD1, KLRF1, KLRG1, KLRK1, KREMEN1, KRT5, KRT7, LAG3, LAMP1, LAMP3, LAPTM5, LCK, LCN2, LILRB1, LILRB2, LMNA, LRG1, LRP1, LST1, LY9, LYZ, M6PR, MAD2L1, MADCAM1, MAGEA1, MAGEA10, MAGEA12, MAGEA3, MAGEA4, MAGEC2, MAPK1, MAPK14, MELK, MIF, MKI67, MLANA, MMP2, MMP9, MPO, MRC1, MS4A1, MTOR, MX1, MYC, NCAM1, NCF1, NCR1, NCR3, NECTIN2, NFATC1, NFKBIA, NKG7, NOS2, NOTCH3, NRP1, NT5E, NTN3, OAS1, OAS2, OAS3, PCLAF, PDCD1, PDCD1LG2, PECAM1, PGF, PIK3CA, PIK3CD, PMEL, POLR2A, POU2AF1, PRDM1, PRF1, PSMB9, PTEN, PTGS2, PTK7, PTPN11, PTPN6, PTPN7, PTPRC, PTPRCAP, PVR, PYGL, RB1, RIGI, RORC, RPS6, S100A8, S100A9, SAMHD1, SDHA, SELL, SH2D1A, SH2D1B, SIT1, SKAP2, SLAMF7, SLAMF8, SNAI1, SNAI2, SRGN, SSX2, STAT1, STAT3, STAT4, STAT5A, STAT6, TAGAP, TAP1, TARP, TBP, TBX21, TCF7, TDO2, TFRC, TGFB1, TIGIT, TLR3, TLR7, TLR8, TLR9, TNF, TNFAIP8, TNFRSF14, TNFRSF17, TNFRSF18, TNFRSF4, TNFRSF9, TNFSF10, TNFSF13B, TNFSF14, TNFSF18, TNFSF4, TNFSF9, TOP2A, TP63, TRIM29, TUBB, TWIST1, TYROBP, VCAM1, VEGFA, VSIR, VTCN1, XAGE1B, ZAP70, ZBTB46, ZEB1
